Paper: PMC11544984
Source: Rummagene, which extracts columns of genes from supplementary tables. Genes are given as human symbols even where the study used another organism, and not in the table's order.

Column: cancers-16-03716.nxml-Table_3-Gene
Genes (5): AURKA HMGA2 MMP1 PLAU SERPINE1
